Paper: PMC4278903
Gene lists read by software from the paper's tables and supplementary files (Rummagene). Names were converted to human gene symbols, whatever the organism studied; row order is not kept.

Column: pone.0115346.s001.doc-0-CIN25_gene_34
Caption: node, as well as others that were unique to either the tumor or node (**S1 Table**)  Variants in CIN25 genes: overlap between tumor and node. Many variants were found in the region upstream of the TSS and could therefore alter the respective gene expression of each. Variants are described using the following syntax: variant type, base change, genomic position, gene region, functional impact, frequency.(DOC)  Click here for additional data file
Genes (22): CCNB2, CCT5, CDC45, ESPL1, FEN1, FOXM1, H2AZ1, KIF20A, MAD2L1, MCM2, MCM7, MELK, PCNA, PRC1, RAD51AP1, RNASEH2A, TGIF2, TOP2A, TPX2, TRIP13, TTK, UBE2C
